Paper: PMC6692387
Gene lists read by software from the paper's tables and supplementary files (Rummagene). Names were converted to human gene symbols, whatever the organism studied; row order is not kept.

Column: 41467_2019_11250_MOESM16_ESM.xlsx-Fig_7A-Unnamed_0
Caption: Sequencing data are in Gene Expression Omnibus (GEO) under accession GSE**1**  Source Data
Genes (40): CDKN2A, KMT2D, SRF, PAX7, SPI1, NFE2L2, RXRA, HMGB1, RELA, ATF4, MITF, AHR, PML, KMT2A, STAT1, TCF7L2, AR, TWIST1, SPDEF, SMAD7, KEAP1, NFATC2, ESR1, PARP1, TRIM24, SMAD4, IRF3, ECSIT, MED13, NRIP1, TP53, IRF5, IRF7, SOX4, CTNNB1, GLI1, IKZF1, PPARA, IRF1, NKX2-3

Column: 41467_2019_11250_MOESM16_ESM.xlsx-Fig_7A-Unnamed_4
Caption: Sequencing data are in Gene Expression Omnibus (GEO) under accession GSE**1**  Source Data
Genes (6): SMAD7, SOX4, SMAD4, TP53, GLI1, ATF4
